Paper: PMC13702502
Gene lists read by software from the paper's tables and supplementary files (Rummagene). Names were converted to human gene symbols, whatever the organism studied; row order is not kept.

Column: v1.xml-Table_1-Gene_Name
Genes (22): SIRT1, HSP90AA1, EGFR, AKT1, STAT3, MAPK1, MAPK3, PRKACA, ALB, TP53, TNF, CAV1, SRC, CTNNB1, PPARG, IL6, TLR4, BCL2, ESR1, INS, FOXO1, JUN

Column: v1.xml-Table_2-Gene_Name; v1.xml-Table_3-Gene_Name; v1.xml-Table_4-Gene_Name
Genes (13): CAV1, JUN, FOXO1, AKT1, STAT3, BCL2, INS, CTNNB1, PPARG, ALB, TLR4, IL6, MAPK3
